Paper: PMC11450477
Gene lists read by software from the paper's tables and supplementary files (Rummagene). Names were converted to human gene symbols, whatever the organism studied; row order is not kept.

Column: fpsyt-15-1467064.nxml-Table_1-Number
Genes (6): BAG6 C6orf47 CLIC1 GPANK1 MSH5 PRB3
